Paper: PMC11969251
Source: Rummagene, which extracts columns of genes from supplementary tables. Genes are given as human symbols even where the study used another organism, and not in the table's order.

Column: CPR-58-e13786-s006.pdf-2-CD79A
Genes (5): CD3D GNLY GZMB IL7R NKG7
